Gene lists read by software from the paper's tables and supplementary files (Rummagene). Names were converted to human gene symbols, whatever the organism studied; row order is not kept.

Genes (18): KRT19, MAPK1, E2F1, PTK2B, MAF, NDRG1, IGF1, INPP4B, HSP90AA1, NKX3-1, HIF1A, MYC, ACSL3, CREB3L4, MAP2K1, KLK3, CDKN1A, CHUK
Column: oncotarget-08-30328.nxml--Target_gene
Caption: the following three sets: A 1912 genes defined by overlapping H3K9 demethylation/AR ChIP (Figure **4**)  Epigenetic profiles and transcription factor motifs in H3K9me1/2-KDM ChIP-Seq data of the androgen response pathwayKRT19NKX3-1KLK3NDRG1MAFCREB3L4MYCINPP4BPTK2BMAPK1MAP2K1IGF1E2F1HSP90AA1HIF1AACSL3CHUKCDKN1A

Genes (55): UCP1, CREB3L4, MAF, SDS, MYC, TMPRSS2, CDKN1A, HSD11B2, KLF2, MAP7, KDM3A, MAP2K1, AR, HSP90AA1, TPD52, E2F1, SLC26A2, KLK2, CHUK, SPDEF, HIF1A, HOXA1, PPARG, PPIA, ABCC4, JUN, PLPP1, PRM1, ESR1, IGF1, SELENOP, INPP4B, SORD, PMEPA1, FKBP5, PTK2B, SMS, VHL, MAPK1, BCL2L1, TSC22D1, TARP, FUZ, UAP1, KRT19, ZMIZ1, ACSL3, NDRG1, NKX3-1, ELL2, KLK3, PPARA, AZGP1, HOMER2, PTPN21
Column: oncotarget-08-30328-s002.xlsx-Glossary-Abbreviation

Genes (1472): SLC9A2, EPHA4, UBAP2, TMEM176B, ENAH, LAMTOR2, MAF, DTNBP1, FAM20B, DYNLT5, ZNF326, KANSL1, BPGM, EFR3A, EPHB3, IGSF8, ERP27, VAV3, ATXN1, MYO1C, NSMAF, RGS18, CDH7, ZC2HC1B, DIO2, FBXO33, GPX3, COLGALT2, MANF, RAB11FIP2, FOXG1, LRRC20, CHD4, C12orf42, PEX3, KCNK9, ANAPC4, UPP1, DCP1B, ATP8B2, ZFYVE21, RFWD3, PPARG, KRT73, TSNARE1, TNKS, NALF1, TRPM3, CRY1, UTRN, SCUBE1, BCAR3, SSH2, E2F3, GABRG3, CLEC16A, CDH8, PRELP, SIPA1L2, KIF21B, GSDMC, PIPOX, ZNF787, RBM18, GATB, TECRL, HMGCS2, CNBD1, CREB5, B4GALNT3, ELF3, PDLIM3, CCDC92, SHOC1, ZNF704, QSOX1, PACC1, CDC42EP3, CHST15, CSRNP3, TMEM117, RGMB, CAPN8, ABCA1, TRAF4, ARRDC2, MAP3K12, DERA, MT1HL1, SMAP2, RFLNA, PDE2A, RIPOR2, SEMA3C, TEX15, GBA3, UBR4, WDR72, MAD1L1, TOM1L1, PPM1H, MYT1L, ZNF783, SLC25A26, LRRFIP1, IZUMO2, PTPRT, SLC6A15, ST18, EVI5, TTC29, GNRH2, SLIT2, WSCD2, FRMD4B, PEX2, VGLL4, TRERF1, RNF20, BMPER, FICD, ZC3HAV1L, NRXN2, PCTP, MDFIC, BGLAP, MON2, TCIM, CD160, CHODL, ATP1A2, FGF7, DDC, KNG1, HSPB1, CD5L, PRKAG2, OTOL1, SORL1, DCSTAMP, SMYD2, ATP2B4, ENDOV, METTL17, DYNLL2, KCNK2, TGFBR3, PTGER4, PLEKHA8, ZNF518B, ESRRG, FZD7, LRRC7, STK38L, CNR2, LMOD1, SPOCK3, C10orf143, AKR1B1, ATP8B4, SLC45A1, CPNE3, RAB3GAP2, DCTN6, EMX2, NUCB2, DNAJA1, CSMD1, SYT2, CRB1, LARP6, DIABLO, L2HGDH, TBL1XR1, MUC20, POFUT3, SETD5, OSBPL3, RAB4A, DLG2, GPRC5A, CRPPA, LYPLAL1, AHR, LGALS8, ST3GAL5, GSTA5, RAPGEF3, HSD17B3, UBE2R2, GTF3C4, MYSM1, PLD5, AGTR1, MPZL1, UBE3D, SNTB1, PKN2, PHF21A, TBXAS1, NRG1, STXBP6, HACD2, GALNT18, SSPN, TNR, LYSMD2, PRSS54, B3GALT2, MTUS2, STUM, OBI1, PDGFRL, DDR1, ZMIZ2, RIMBP2, AZIN1, MAST4, PKHD1L1, NPR3, GIMAP8, NUDT7, FOXP1, ABCC11, FMOD, SAP30BP, MMAB, EPM2AIP1, HIP1, SH2D2A, SCN4A, FBXO28, LCORL, MEPCE, NDUFV2, CEMIP2, GLI3, NME8, KIAA0319, RANGRF, KCNA6, PDE1C, GDF6, COL22A1, TMEM200C, BBS9, TMEM106C, PELI2, RBM26, SV2C, ITGA2, EIF5, TOB1, EBF1, EDIL3, CLEC3A, HS6ST3, CCDC88A, PURG, NCOA6, C1orf53, TNFSF11, LRRTM3, AKAP7, SH3BP5L, BET1, FSCN1, TRAF1, FNDC9, ANAPC5, EPB41L3, GCC1, ATF3, KLRB1, KLHL36, PLXNA2, ACKR4, SEZ6L, COTL1, NUP35, DUSP26, SUGCT, CEP164, ATL2, LY86, CYP3A7-CYP3A51P, ZNF621, IMPA1, PDZRN3, EDNRA, ADAMTS20, WNT3A, XRCC5, C7orf33, UGP2, PPIL2, KIF24, ZNF730, RGS7, CDV3, CAPN7, FAM81A, NT5DC3, TAS2R39, ADH7, ACKR3, SULT2B1, HGD, CFAP45, LRBA, ZNRF2, PRRT3, CEBPD, PHETA1, TP63, AFF3, COBL, MAFB, ATF6, TRA2B, GNA12, FER1L6, ZNF124, CCSER1, METAP2, RPA1, MEX3C, EBPL, CALHM6, AKAIN1, ALG10, CNIH3, ORC5, ABCC1, SNX4, PDILT, MMP24, KCNA5, KIAA0040, CLDN14, PPP2R5A, ARMH3, AACS, CLEC18B, SDK1, LETM2, SH3YL1, SLC25A44, DNAH14, OVCH1, BCL7B, E2F7, OR2G3, MUC6, LACRT, NINJ2, ANGPTL1, TEX14, KCNN3, SMTN, SLC37A3, PDE6B, NEK7, KCNAB1, DIP2B, TMEM74, F5, MYLK, MGAT5B, PRL, PTK2B, IQCJ, OR5K1, F11R, XKR9, FGF12, ZNF648, REPS1, HHIP, ZHX2, CRNN, STMP1, CPVL, SLFN11, AGO3, CD46, TRAPPC9, MLIP, MTMR9, LRRN2, MYBPH, SAV1, PDZRN4, KPNA3, TEDDM1, KCNS3, CADPS, NQO1, PCP4, PPP1R3B, TTC31, UBE2N, GOLT1A, UACA, PPTC7, VAC14, TRIM55, EML1, IRF2BPL, SAMD3, MYLIP, SIM1, CELF1, AUP1, RPL32, RPRD2, C8orf48, DNAJC15, CLMN, PPIB, IL17F, LVRN, LMTK2, VAT1L, NPHS2, SNAP23, TMTC1, ADPRH, TARBP1, SEPTIN7, MRO, FOXJ2, DSTYK, PTH1R, HHIPL2, DAPK1, RYBP, SLC30A10, CRACD, NPSR1, IGFBP3, PARP1, MIXL1, CSMD2, ZBED6, ARF1, SEMA3D, NTF3, LAMP3, RPUSD3, PPARGC1A, PTPRA, GNAQ, GPR63, AP5M1, TBX5, OR2T8, GLTP, NAV3, SH3PXD2B, FHL2, PLCH1, CEP78, TBX3, FASTKD4, ZCCHC17, NR5A2, SMARCD1, BLTP3B, ACO1, PARP11, FRS2, N4BP1, NTS, NDUFA9, EMC2, JAG1, STAP1, ZNF703, MSRB3, ACHE, GFRA1, SPATA12, WWP2, MARK1, TOP1, NDUFB9, CTDSPL, OR10J1, UNCX, COL21A1, LYSMD1, ADAMTS18, OR10H4, MMP16, RPH3A, NKX3-1, ME1, LRTM3, NUAK2, DIPK1A, LMNA, CASP12, FOXK1, MED13L, INPP4B, COA8, SPTBN5, CDKAL1, PIP4P2, C3orf80, TMEM132B, MAPK13, KCTD7, CYP26A1, CHMP4B, HDAC9, RXFP2, DCC, ZNF268, PNPLA1, MBOAT2, IL10, NMNAT3, CFAP418, IL26, AKAP12, DERL1, PLA2G4A, PABPC1, ARL1, ANKRD35, CACNA1D, RIPK2, RBIS, TMEM92, PIM1, TLX3, IRS2, UHMK1, RAG2, RPGRIP1L, MGLL, GAS2L2, TLE4, SHROOM4, ZP1, LTF, PREX1, ZNF385A, WIPF3, RGS2, RPAP3, SPX, TAS2R41, PKM, SPAM1, EEA1, GPR26, PAG1, PRKAB1, CLIP4, SFRP1, NAMPT, RAB43, SETBP1, GRAMD1C, PRMT8, MORN3, C1orf21, WWC1, RCSD1, EXTL3, YAE1, REV1, RABEP1, FAM135B, FCER1G, PRSS1, ADAM12, OLIG2, TXNDC11, ZBTB20, TPM3, GIMAP5, ADAR, SLC9A8, ADAM15, MYEOV, CYP7A1, FZD10, ABHD12, SLC45A3, AGK, CDH19, ELOC, PPP1R12A, PPIC, TWIST1, RIGI, YAF2, SARDH, TRIM46, ANGPT1, SND1, VWA8, BMAL2, PSKH1, ECM2, CELA1, NHLH1, LCE3E, CDC42BPA, UPF3A, BANK1, WDFY1, LEMD1, NME6, ZFHX3, EIF4EBP1, ELOVL7, ALKAL1, FAM180A, PRPF3, NENF, KRT19, INTS9, COL5A1, SPOCK1, TSEN15, ETNK1, GZMB, RPS6KC1, RBM5, DGKZ, ARAP2, DGKG, NSD3, RERE, ANKRD11, C1S, ZNF618, PRIM2, AP1B1, MATN2, NCALD, JPH4, DUSP23, AKAP13, REG3G, OTUD7B, KRT18, GNG4, GARIN4, SMIM24, FHOD3, LRCH1, CCDC28B, CNOT11, ZFP36L1, NAT2, AVPR1B, GNPDA1, ADRB2, GHITM, XRCC2, ACTA1, DLD, NACAD, DMRT2, EEF2K, SQOR, VASH2, FAM163A, OR2AE1, PTGS2, MR1, RAPGEF2, SIK2, CHLSN, NLGN1, VAPA, ARHGEF2, MAPK10, APOBEC1, XPR1, SACK1F, SRRM4, TMEM178B, IRX3, ADTRP, PEBP1, PLXNA4, CD2AP, KLK5, RNF24, NACA, KALRN, TCHP, SAMD5, H3-5, UBE2Q1, BBS10, CTSZ, ETV3L, ADD2, PFKP, GRB10, ALCAM, BCAS3, TOP2B, ST3GAL1, HDGFL1, KIAA1549, XCL1, CCT6B, NEFM, PTH2R, GGTLC2, VWDE, IRS1, UTP25, RTP4, KIAA0586, ANO2, SLC13A1, GSG1, SLC38A4, SCNM1, CEP112, AGO2, SASH1, TRAK1, SHPRH, FAM178B, FAM171A1, EXOC2, SUN1, CD1D, DUT, PEX14, POU5F2, RESP18, PRG4, SOX17, GCLC, NXPH1, TRIM24, GABRB3, SEC22A, CTH, ASTN2, POLN, MAFA, TFB1M, SMARCAL1, SH3GLB1, KIAA1614, CACNA1E, FLNB, LIG4, ALX4, SLC27A3, DNASE2B, PXYLP1, RGPD3, LIMD2, TAFA2, CR1L, ABHD6, CMTM7, CCDC38, NOL11, BRINP2, CNGA3, THRAP3, ZNF35, TXNIP, FRAS1, SPATA6, PDYN, WBP2NL, KIZ, HCN1, C9orf72, ZC3H15, HTR1D, KIF26B, NECTIN4, CA10, AUTS2, CHST11, MCF2L2, NECTIN3, SEC16B, KCNMA1, TSPAN8, CUL1, DUSP5, ROBO1, EDEM3, SUSD4, FANK1, NPL, VPS37D, FIG4, XPO4, ETV5, FECH, KICS2, SELENBP1, RYR2, TUNAR, BCAS1, HMCN1, CLSTN2, ARL4A, DENND3, SLC22A1, NFKBIZ, EXOC8, NPTX2, GNA14, ZNF695, MYO6, SPDL1, PSD3, SPMIP6, AKAP8, MYH15, RFTN1, COL8A1, MARS2, KDM4E, SPRY3, PREX2, GCSAML, ADAM18, MSI1, DPP6, TSPYL5, IL20, NEFL, RTN4, PAX4, RREB1, WNT4, SLC35F3, SRPK1, LRIG3, FEZ1, MINDY4, RELN, HAPLN2, PYCR2, ROBO2, USH2A, CTSO, URB2, SLC50A1, RASSF5, QTGAL, LEAP2, PGAM5, FETUB, C2CD4B, CD47, SENP7, P2RY14, SEC22C, CHST2, EDARADD, ZSCAN18, EBAG9, DGKI, DMRTA1, NKAIN3, ANLN, NUDCD3, PRKAR1A, KCNB1, RNF150, ATP12A, THBS1, PTPRE, IER5, GJB5, GDF5, GRHL2, TFRC, ZDHHC17, DEPDC1, CCDC190, DCDC1, STAT4, PHACTR1, ZNF557, PIK3CG, LARGE1, NELFCD, ATP6V1H, ACTBL2, MCM2, BRINP3, H2AC1, EPHB1, KY, AJAP1, UBAP2L, TBC1D21, PFKFB2, AGTRAP, ALPK1, CRBN, TNFAIP8L2-SCNM1, SCAND3, RBM19, PRDX6, CCDC112, KIF14, BAGE, NECAB1, ZNF662, LHX9, ITGA4, WNT10B, RAPGEF5, CHAC2, SLC9C2, WDFY2, SEMA4F, KLF4, THEM5, MOBP, NSD2, GRIPAP1, PTPRR, SPACA7, AKR1C8, CPEB3, CHRM1, A2ML1, BMP4, SHOX2, ANKS1B, HSF1, SPIRE1, FAM174B, MEDAG, MTNR1B, TOR1AIP2, LMNTD1, PKP1, NEK10, FOXP2, DLC1, METTL4, MAST2, IL6, OLFML2B, SMARCA2, RIPK1, TNN, DAAM2, POTEA, CTNNA2, PRDM2, PRRX1, MEI1, TBC1D22A, ASCL1, SMAD3, OR2AP1, FASLG, ADAMTSL1, PGCKA1, MYLK4, NOD1, SH3BGR, RBP5, CNTNAP4, ZNF678, FSTL5, TEAD3, TRIM67, MTARC1, SPRED2, EPHX1, SHH, ZBTB10, SCN10A, CYCS, EBF2, CMKLR1, CTNNB1, LRRC52, RANBP3L, KLC2, UFSP1, ADORA3, C1orf198, SH3PXD2A, CNOT4, PHGDH, H1-8, SCIN, RAMP3, CCDC149, GUCA2B, CD86, HAS3, SACK1A, MYLK2, ARHGEF28, CLSTN3, NPY, UBE2E1, NPFFR1, PDP1, POLL, XPNPEP1, LDAH, CNNM2, MSR1, PLEKHG4, CTC1, VGLL3, PIK3C2B, GRM3, TSPAN5, MNDA, CENPC, SCARB1, RABGAP1L, ADCYAP1R1, ACSL3, LRRC49, TMEM39A, DPT, SOX13, SCCPDH, MAP2K6, SLC60A1, HLF, INTS8, MTERF1, TMEM45B, CLN8, FAM53B, TMEM106B, ARHGAP26, RFX8, DDX55, CENPF, ACTR3B, SOWAHC, CSMD3, BTBD9, PPP1R12B, OR14I1, ZNF423, ZNF623, C4orf51, JARID2, ERBB3, KIF3A, PRSS55, PIGG, NEMP2, DCLK3, ISX, SOX5, CA14, EMCN, GCNT1, CCNG2, RETREG1, ZNF281, TMC1, EGR3, SGO1, CCND2, SUN5, LCE3A, PTPRB, ENPP6, SFSWAP, SKA1, SMYD3, ZXDC, CEP57, SGCZ, MDM4, RGS5, ID4, FYTTD1, IGF1, PRPS1L1, PUF60, SDE2, ABRACL, RNF220, SLC22A13, RGCC, PTPRG, LRMDA, BLM, PAPLN, ULK4, FBXL14, OGDH, MATR3, CLEC12A, NOS1, PVRIG, CTAGE1, WWOX, GSTA4, XIRP1, B4GALNT2, PLPP3, CFHR4, CDCA7L, ARFGEF2, PKIA, KANK1, NEDD1, KCNQ3, HTR1B, PGBD5, ELAC2, C9orf152, PLEKHA6, CHD6, ACACB, DOP1B, PHF14, POM121L12, CORO2A, ABAT, TASP1, SPATA16, PLEKHG7, SYT14, KCNJ9, MFHAS1, MKLN1, GDAP2, CCDC185, SLC45A4, FOXB1, EPHA3, PSEN2, HADH, TTC7B, LMX1A, CP, ADGRL2, HOOK3, GRID2, FOXO3, PLCZ1, ARHGAP31, HYDIN, XPO1, L1TD1, SCAND1, ICA1, RGS20, CAMK2D, WSB1, BCL2L10, HHIPL1, TSPAN9, GPRIN2, HNF4G, TEX35, CTNNBIP1, SHC1, ENAM, AP3B1, ANKH, RXRG, PTPRU, SH2D4B, LBR, PPP1R3A, OXR1, CBS, GUCA1C, SOCS2, BLVRA, MAP10, NKX2-6, PAPPA2, CD34, BBOX1, TSSK1B, ZNF777, IL12B, SH2D1B, CAPN2, HK1, ETV3, PIP4K2C, ARB2A, ADRA2A, WDR26, TUBA1C, POU2F1, RTKN2, RIT1, DCTD, SH3RF2, ASAP1, SCARA3, TRIM42, YWHAB, NR3C2, PPP2R2A, LAMC1, STEAP4, KIF1B, SNTG1, ELF5, NRXN3, HNRNPD, GALP, PUS1, GLMN, MRPL19, MINDY1, CDH17, GON4L, PIP, COXFA4, SYT1, PMEL, VWF, UQCC1, SLC16A7, FAM110B, CEP350, ATP5F1E, LALBA, NOL4L, GRIP1, GPR52, LSM5, EPDR1, INSC, UBE3C, SRP9, TEX26, PPFIA4, ATG101, DUSP10, JPH1, RTN1, MRFAP1L1, MSL3, GOLGA4, INSYN2A, PDE4DIP, EPHA5, EFHB, NCOA2, IQANK1, SYT6, ZFAT, MORC3, GFRA4, GLDN, FBN2, NRSN1, GJA5, ZP4, OR10J5, FRG1, SEMA6D, KHDRBS3, HTRA4, OAS2, TAF1A, AK8, CYP2F1, LPP, CSRP2, LRGUK, PLA2G2C, CHFR, KSR2, TLR5, SLC25A37, NETO1, SEC13, TTC17, ZNF496, ELMO1, NTRK2, SGPP2, IGFN1, LPGAT1, RNF217, TMEM131L, NOCT, HORMAD2, TNFSF4, PDZK1, IQGAP3, IGSF11, CDH9, KAZN, POLM, TMT1A, KMT2C, LTA4H, LRRK1, MAP1LC3C, RHBG, IFFO2, FHDC1, RNF152, IGFBP7, POGK, CCN6, DENND2B, DENND1B, SRGAP1, SYCE1L, ABCB10, AP5Z1, RFX4, SYBU, TACR2, IRAG1, UBE2H, DOCK5, CDC14C, PBX1, OSBPL10, ZDHHC2, DNAJB6, POMGNT2, SLC18A1, PDE4D, NDRG1, PDCL3, C4BPB, SINHCAF, DMP1, PTPRD, PRDM1, JDP2, DHX36, BAIAP2L1, AMN, MAP3K7, MPC2, RAD54L2, CUX1, ZPLD1, MANEA, RHBDL3, LDHB, TPK1, ETAA1, GALNT14, GOLGB1, LHFPL4, PACSIN2, ELK3, RAPGEF6, HOPX, GFRA2, NUAK1, PTHLH, POPDC2, VGF, CDK14, OCLN, KCNH1, ADRB1, DCAF4L2, ACSL6, CTNND2, OR4B1, FBXL13, ZFHX4, SLC4A8, FRMD4A, FSTL4, OR10AD1, TMCC3, SELP, SLC26A4, C1orf116, PACRG, ENTPD4, FAM181A, STRIP2, SRD5A3, CD96, SRPRB, QKI, COL14A1, DNAJC5B, CDC14B, KATNAL1, BCL11B, MALT1, OR6T1, OR52A5, RHOU, PTPRO, ZNF595, CD244, SYNPO2, SYNDIG1, FOXC1, NID1, SP7, ADPGK, HELT, FAM194C, LRIG1, PTPRC, NEDD4L, CHTF8, SENP6, WEE2, CDKL4, SLC22A6, INTS10, NCF2, S100A6, LINGO4, LYST, CORO1A, MPDZ, ZRANB1, FDPS, MMP19, SLC25A47, GPR176, CTNNAL1, SDHAF4, URGCP-MRPS24, CSGALNACT1, MTSS1, NEIL2, MINDY3, OPRM1, HTR1F, NPIPA8, SEC61B, TAC1, TOX, GATAD2B, SLC17A4, TNS3, RFXAP, OLFM2, SDHAF2, FCRL5, OR52B4, PLEKHA2, NPY2R, FMNL3, MEF2D, TYW2, CHST9
Column: oncotarget-08-30328-s002.xlsx-SI01_ChIPSeq_H3K9me_AR-Gene_Symbol; oncotarget-08-30328-s002.xlsx-SI02_Gene_symbols-1912_ChIP-Seq_H3K9me1_2_demethylation_and_ChIP-Seq_AR; oncotarget-08-30328-s002.xlsx-SI04_Transcriptomics-Genes

Genes (1376): HOPX, EEF2KMT, ARHGEF16, RASD2, ITPRIPL2, TAF12, ECHDC3, COL28A1, VCF1, MKNK1, AK2, CEP57, TRIM36, KCNK1, CWF19L2, COPS7B, AIMP2, SRRM1, FAM13B, GTF3C4, SLC60A1, PRPH, LFNG, LIMK2, CBLN2, RAI14, DHRS4, RPRML, AP1G2, ATP6V1G1, PFKP, PSTPIP2, MAD2L1BP, BTBD7, SUSD1, SUMF2, MYBPC1, CBLC, MED30, CELSR3, OSBPL2, C19orf12, RETREG1, RTN1, SGCE, RDM1, MACROH2A2, FUBP3, ARFGEF2, THOC7, ZNF763, FNBP1L, AFAP1L2, SELENON, AMD1, SLFN11, ZNF32, ZNF384, LAT2, TACO1, CIB2, PUS7L, NFIC, ZNF608, ACOT11, HOMER3, PAPSS1, BIVM, SPATA18, RFX7, FHOD3, DOHH, MTA3, FOXL2, BBX, NUCKS1, RIOK3, INPP4B, DIS3L, EIF2B3, EFNB3, PTGER1, UGP2, NFIX, SMC2, BRPF3, VPS13A, FOXO3, MESP1, SNAPIN, EML1, SMYD2, JPH1, KCNIP3, ETS1, SCAND1, NTS, MBTPS1, AP1G1, SLC66A2, MEX3C, ODAM, KIF1A, SDHC, SENP6, TBCA, SCPEP1, KCNN2, TMEM9B, WDR47, CALML4, SKIC3, SYT4, HSD11B2, GMPPB, FSCN1, ZNF512, ANKDD1A, CIART, MSR1, ABLIM3, NETO2, STIP1, ATF1, HACL2, CCDC50, MYH15, NR3C2, OTULINL, GSDME, FAM177A1, PPP1R9A, MRPS27, SHANK2, CDKN2C, KLF10, CMTM3, PRR16, RRM1, SREBF1, SLC31A2, RPAP3, PRKCD, NANS, LGI2, CLGN, PPTC7, MAN1C1, ERRFI1, VCX3A, SOD3, ABCC6, MAPKAPK5, TRAF3IP2, HSPA4, CCNG1, ATP1A1, SRPK2, FOXD1, KLHL8, UBE2H, EPSTI1, SEL1L3, FAM110B, GLE1, ANKRD34A, DDC, FYN, CDKN1C, GALM, C9orf152, NOS3, FABP7, MX1, ZNF425, STARD10, PEPD, DUSP23, NUP93, HDDC2, EPS8L1, ZNF789, SLC39A11, PRRX2, SPAG16, SUCLG2, RIMS3, KIAA1191, MSX1, ALDH7A1, RNF20, DNAJC19, JUP, SFXN5, PTMA, CA12, TXNL4A, TCP10L, STX16, HAUS4, ELAC2, GBA3, ZMIZ1, MLKL, SWAP70, SINHCAF, CCDC91, KRT80, C18orf21, CYREN, TRIM44, CRABP2, CARD10, IQSEC2, SAXO5, C6orf52, PTPN21, SLC25A13, GUCY1A2, DEGS2, SNRPN, CD8A, FAM89A, SNX3, RALGDS, ARHGEF3, WDR70, NPM2, FAM234B, RBM43, SMAGP, CLDN23, SUB1, MRPS35, SCRN1, ESPNL, PRKAG2, GPR137C, GABRB3, NR1D2, SLC16A9, CRTAP, CUEDC1, ULK3, TXNDC15, GNB1, CYP2E1, TMEM18, DNAJC21, JAGN1, RPS29, CYFIP2, FERMT1, PGM1, LRRC8A, PIGB, MCRIP2, CPS1, MRPS26, ABCA1, VIL1, ZNHIT3, MOCS1, MAF, PPP1R1B, FKBP5, TGFBI, CALD1, CASP3, LMBR1, RRM2B, USP4, HK1, RCN2, BAZ1B, DSTN, NDUFB3, DCP1A, SEPTIN7, EGFR, SLC6A15, TPD52L1, SMU1, MRPL32, ASAP3, SF3B1, ARHGEF7, CLRN3, DCTD, OIP5, TTC8, PHF2, SLC2A12, ZNF277, LRRC49, TOP2A, TMEM98, PLAAT3, SCGB1D2, IGF1, PIP4K2A, NET1, RWDD3, ZBTB16, MRPS22, C3orf70, LSM4, ASGR1, SERPINH1, RBM17, BNIP3L, CANX, HERPUD1, PPIF, PRICKLE2, GPSM1, RTTN, TWF1, EBPL, NASP, MRPL15, PAPOLA, TST, SRPK1, PDCL3, SLC24A1, FAM111A, DNAJC13, TOR1AIP2, RPL26, GATD3, EPS8, CD44, ABCC4, TFAP4, USP18, ZNF148, USP46, SUSD2, PPP1CB, RAB11FIP2, TMEM185B, LAMB1, CNOT9, GPN3, CUL4A, MAP3K4, GADD45G, NSD3, THBS1, S100A13, MFSD6L, SLC45A3, ERMAP, ALCAM, WASF2, FH, IER5, PLIN2, KLHL7, SEMA4D, ZBTB3, DUT, GOLM1, ANKRD6, FZD4, PRC1, LYSMD2, CTSO, ITM2C, ADORA2B, SMAD3, CKB, PCGF5, LMO4, CHCHD7, FAIM, DLG5, PPIE, SLC2A4RG, TRIM24, SPTLC2, GPR150, PFDN1, CITED4, DELE1, FSAF1, NELL2, VCX, TOMM34, HMGN1, TMEFF2, RNF220, SERPINB6, FZD6, LIPC, ZNF254, PDE9A, DCN, PMEPA1, TOB1, ZMYND11, ELL2, ALDH3B2, IL13RA1, SLC17A4, RSU1, SNX6, RHOBTB3, SORBS3, LIMK1, RSRC1, TRERF1, PKNOX1, KHDC1, MSRA, MSRB2, DDX28, TRIM2, ASF1A, SPOCK1, PDAP1, RC3H2, OSBPL8, NECTIN4, HMGN2, SYK, EFEMP1, DPH5, TUBB2B, VPS37B, NAP1L1, USP1, ZNF444, ARID1A, TSGA10, SLC30A9, TBC1D8, TSEN2, COPG2, ZFP36L1, A1CF, ASB9, HMGCS2, PIP4P2, RRAGD, ABHD11, DPYSL3, CPLANE1, CACNB3, GOLGB1, ALPL, CUL5, MYH14, ALOX15, CLDN1, SCG3, SNX4, APRT, CBLL1, STX2, BCL10, THBS4, NIBAN1, TMEM64, GJA1, PACSIN2, RIOK1, TJP2, GC, NUDT7, ABCB10, PLAT, LRATD2, MUTYH, PFKFB2, HSCB, NECAB1, ASXL1, APOBEC3H, STX8, MTUS1, KLHL35, SLC26A2, NRCAM, PRPSAP1, RGS2, ZNF467, EEF1A2, NDUFA13, CAST, NRDC, GCSH, AKAP10, ZNF680, SLC16A14, EHF, GTF2IRD1, ACBD3, PCOLCE2, MOSPD3, OCEL1, DOCK9, CMIP, ERP27, COLEC12, MEP1A, RARS2, C18orf54, GALNT10, GAL, TARP, STYK1, GSTO1, MTX3, RAB20, RPS26, C1orf21, TPM1, B3GNT3, FKBP4, POLL, PARL, FECH, ELOVL6, TLE2, BIK, ADRB2, KLK3, ATAD3B, PHF21A, TBC1D2B, QTMAN, NFIB, SV2A, AP2B1, NR1H4, SORBS2, AR, VEGFC, PLSCR1, SLCO2A1, CDC42EP1, HSD3B7, FABP6, GUF1, TOR1AIP1, ZNF438, ARPP19, BCAR3, DOK4, OMA1, YWHAZ, KDF1, NARS2, PLAUR, ANXA2, HABP2, PCDH7, KCTD3, IDH2, CKAP4, MMAB, TFAM, SERGEF, PTK2, MCM4, DDX10, ARHGEF19, NFYC, TXNDC16, FTH1, RAVER2, FEZ2, CD6, MPND, TIPRL, CHST15, VTI1B, PCNP, DLD, PDCL, ARHGAP17, RIOX2, ATP5MC1, SDCBP, NINJ1, C1orf115, PACSIN3, TUG1, TMTC4, RPS15A, ETNK1, POU5F1, CROCC, CAMK2D, RFWD3, MINPP1, NUB1, SMYD3, TCHP, EMILIN2, FUT4, CHKA, HOMER2, ECPAS, KCNK2, TACC2, IPO5, SMOX, GLYATL2, LANCL2, MAT2B, ARV1, FDFT1, TTC3, OSBPL10, ST8SIA1, UTP14A, MAFB, ID4, ZNF395, GLIPR2, PBX1, SORD, EDC3, PRKCZ, GMPR, IFRD2, OSTC, PLPP1, SGCB, HECA, SYNM, HDHD2, APOH, RAB12, CRYZL1, TXN, CTTN, C1QTNF1, TSPAN15, CFAP36, EDN2, THUMPD1, EFNA1, ASRGL1, QDPR, WASL, RPIA, TLE6, HERC6, SLC35F2, C14orf93, NME2, FAM117B, JDP2, ABCG2, CDH3, C4orf33, AVEN, SPDEF, NEK6, PTP4A3, CCNDBP1, C5, ZNF358, PMF1, ALDH5A1, MINDY4, NKX3-1, DDIT4, ASAP1, ELMOD3, RNF144B, TRIP6, HERC5, BTN3A2, BTG1, TRIM4, MMEL1, CERK, LGALS8, CCT6B, NOP56, CNOT6, GRM8, KLK15, TMPRSS2, BRIP1, ZBTB5, DUSP11, MYL5, CRTC3, CSNK2A1, ITSN1, SMG7, MAPK8IP2, RPL39L, HES1, IKZF2, MYC, GSTZ1, HSP90AA1, CCN2, MCRS1, SMS, CPNE1, SRGAP3, ZC3H7A, COPZ2, IFT38, STK3, KRCC1, LPL, ARID2, GRTP1, MOCS2, NEDD4, RDH5, ADGRF5, ABHD12, LDHD, CCDC102A, MPRIP, AK3, SPATA20, ITPR3, THAP4, RAB3IP, ZNF618, ATP6V0D1, CRISPLD2, TBL1XR1, FOXP4, FBXO4, DHX40, TRIP13, RPL29, XPO5, ARHGAP20, ALDH3A2, PRSS23, ANKRD1, GRHL2, BAIAP2L1, CAMK2N1, DMAC2, ZNF717, SORL1, TFAP2C, EXOC2, TWF2, LPAR3, MBOAT2, RIPOR1, NRBP2, CNTN4, SMAD7, MATN2, HNMT, RERG, MCCC2, AMACR, TCERG1, MCCC1, IFIT2, EPHA3, RSL24D1, UBE2L6, SH2D4A, SSB, RAB25, URM1, LPIN1, PRKAR1B, NPY, FSTL1, RAP1GDS1, HNF4G, ST6GAL1, RNASEH2B, CANT1, PSPC1, RPL8, SRD5A3, MATR3, SFTPD, DAGLA, AK5, PACSIN1, RPS6KA5, LRRC37A, OCIAD2, SH3PXD2A, LONRF2, PLEKHF2, GPN2, AKR1C3, UQCRB, LONP2, ADGRL2, KAZALD1, LDLR, PDZK1IP1, TUB, DENR, ZSWIM4, MKKS, RAB31, SNAP29, IGFBP1, HOXB13, RPE, MAD2L1, ACSF2, MAP2, TNPO2, DDX59, SMARCA4, LETMD1, SFT2D2, ZZZ3, ROBO1, CPNE8, MRPS30, TBC1D10B, PPM1A, USH1C, EEF2K, DUSP22, PDCD5, UBQLN1, LRMDA, IVNS1ABP, GOLGA4, ODAD2, TSLIG3A, CYP1B1, CLIC3, KLHL2, SHARPIN, NUDT2, NEGR1, CEBPB, NACA, CEP15, P3H2, FBXO45, PITX2, EXOC1, YY1, HLA-F, NBAS, FHIT, NEFH, RAB18, ST7, RAB3B, PBRM1, PLEKHH1, UBAC2, ZCCHC17, UACA, ATP5PO, PARP12, ENOX2, CDH6, RBM39, RPRD2, CLTA, LITAF, PRRG4, FCMR, CYB5A, ANK3, GAS1, CD9, ADA, CLASP2, TRMO, OSBPL5, PUS1, ZNF189, THAP11, STAT6, CHMP6, FAM178B, FRMD4A, PRPS2, EIF3H, STAT5A, MINDY1, ANKRD52, ANXA9, ELF5, SERHL2, NT5DC3, TP53INP1, TBPL1, ARHGEF10, TADA2B, EXOSC2, LYSMD1, RPLP1, SCNN1A, VAV3, DYNC1LI2, MYO5C, PMP22, CMTM7, CFAP298, CYP2C8, NME5, BBS1, DIABLO, GIN1, MKRN1, MYD88, SLC16A6, ELL, ASS1, TNS3, SNURF, MTFR1, NIT2, METTL13, SLC30A1, GRB7, ST8SIA4, VHL, PRELID3A, MAPK1, PAK6, COQ10A, ZC3H15, TM6SF2, SGSM1, PARVA, AP3M2, BUD13, DOCK7, EEF1AKMT1, PGC, PNO1, FGD3, NFKBIA, MAP1B, SLC44A1, TRAF5, CRISPLD1, CAV2, MRPS14, TMTC2, FAM174B, RASL11A, LRRCC1, NDRG1, GNG7, SMPDL3A, GATC, SLC44A2, CASP7, ARHGAP24, CTCF, NMD3, CXCL13, LARP6, PODXL, AGR2, MRPS10, MAP2K1, CLEC2D, RUVBL1, DEF6, CHERP, HNRNPD, MYOF, DUSP2, PIK3CB, IGFBP3, YWHAG, PCMTD1, PXYLP1, FNTB, COMMD10, CD163L1, PITPNA, ACACB, ZNF473, LPGAT1, NMNAT3, CCDC59, ZMYND12, BMPR2, HDAC11, TTR, EIF2AK1, VPS37D, RYK, F3, BCL2L1, ARRDC1, MT1H, TSKU, UBP1, TOB2, MYO5B, KRR1, ZBTB47, AUTS2, SQLE, E2F1, MDFIC, AMHR2, AIF1L, SDCCAG8, NUDT3, BAIAP2L2, KIT, RRAS2, PON1, LMNB1, SMARCE1, SOCS2, WWC1, ZFP1, RPL7L1, CNN3, GARRE1, PLPP6, ARMH4, RIN2, STEAP3, DNAAF10, RASSF9, CLASP1, ANO6, FAM20B, ELOA, CCT2, PPM1E, YWHAE, CILK1, ADD3, ENDOG, PDE6B, PPDPF, CEBPD, MTERF1, IMPACT, ABR, SBNO2, RNF187, AZGP1, PEDS1-UBE2V1, KCNMA1, WASF3, MB, SMAD4, ZMYND8, SUCLG1, COCH, MIX23, MCOLN2, KIF5B, PFKFB3, BCHE, CXXC5, PSD4, NUPR1, CEP63, PLA2G4F, HDAC2, UBXN8, POLR3H, EEF1A1, IQCB1, KLHDC8B, POLR1E, PLA2G3, RGS10, MRPL35, UBE2V2, TMEM266, USP9X, DHX36, TCEA3, SIAH1, MED24, TDRD3, PDIA2, BORCS7, HIF1A, JMY, ANKMY1, SMOC1, CREG1, MARCKS, OR9Q2, PLEKHA2, PABPC4L, DDX24, CCDC136, LDAF1, RGS20, CHURC1, TTC31, APOD, ENPEP, GRSF1, ALKBH8, RILPL2, SERTAD3, TOP1MT, ATP6V1E2, RPL32, NEDD1, INMT, SGK3, MRPS5, CRBN, DCLRE1A, KIF12, DCTN6, GHR, MRPL1, TENT2, KLHL12, CHODL, TMOD2, FZD9, EDARADD, TSPAN31, RDH10, DLX3, SLC43A2, VOPP1, TCEA1, ACOT4, FUNDC1, RORC, MXI1, PKIG, ZNF217, GRIN3A, EPDR1, CCDC88C, KMT5B, ARHGEF2, SPR, KRT19, THOC6, MSI1, FGL1, PDCD2, FER, MTBP, G3BP1, TBCC, USP22, CRACD, PYM1, NCOR2, CASP6, ATOH8, MTHFS, MAP4K4, SYF2, MATK, TTC16, AKR1C2, RAP1GAP, TM4SF18, SAR1B, RCAN3, ZNF385A, ATP13A2, MICAL2, PPP2R2B, PNMA2, API5, RARG, MYL9, CD24, PAK2, ZDHHC1, TMEM69, AIDA, RFX5, MAP2K5, ZNF519, GPR162, ABLIM1, C1orf116, CSNK1A1, PDLIM1, VCL, SEPTIN4, TMEM45A, ARFGEF3, FXYD3, SLCO2B1, HEATR5A, RCL1, SCP2, MYO1A, CNTFR, BZW2, TUBA4A, RNF8, WWP2, SYPL1, FTO, ATAD1, MRPL45, MTHFD2, CDK5RAP1, USP21, KDM3B, SCIN, STK16, TPD52, CBR4, TRAK1, MIB1, ACTN2, ARHGAP15, RASSF5, MRPL19, PXMP4, CD46, MSL3, TSC22D1, NSUN4, TMC5, NSMCE2, PPIA, SPINK4, H1-10, LRRN1, ARHGAP10, CCNL2, CDC50B, KLK2, POLG, STAP2, PDE5A, DHRS2, EFNB2, SLC38A1, MEST, NFASC, SPSB1, AHCTF1, TNC, PLCB1, VPS72, HES6, PTK2B, MAP7, TPM4, GSTM3, NAMPT, RAC2, CTHRC1, HEMK2, ACSL3, EMP1, NGEF, RBM18, DNAL1, BPNT2, TMEM44, GABRR3, NUFIP1, ATXN3, SRI, TOMM70, TRIP4, VRK3, SUCLA2, EPHX2, DOCK8, PRKX, NEDD4L, DPYSL2, ZNF140, MACROH2A1, S100A6, CFAP97, SETMAR, CLMN, HIPK2, SHD, SLC35F1, FAM81A, BRD8, SP110, DLL3, SLC47A1, GGT1, HTRA1, ARL4A, MEX3B, HES2, NUS1, PTPN3, PRKDC, LAD1, ZNF362, ERGIC1, FLNC, POLE3, RAB11A, TGIF2, CSE1L, CX3CL1, PTPN6, TRMT11, RBP7, TEAD4, CAMK2B, RNF145, NAT10, FMO4, CSTF2T, MAPKAP1, DTNBP1, ZNF385B, ABCC5, THRA, CGNL1, LAP3, IPO7, CITED2, RCN1, RMI1, IFTAP, CNKSR3, PPFIBP2, BST2, CFAP300, ZNF777, SLC26A3, PBLD, NOAZFP, SELENBP1, DYRK4, GRAMD1A, LARS2, HNRNPF, CMPK1, G3BP2, VIPR1, ICA1, HTR6, ISCA1, PTP4A2, FAM184A, ZNF24, ADGRG1, JPT1, RPL36AL, CPT1C, FOXC1, STARD3NL, YARS2, CLDN14, MAPK13, DGUOK, RRBP1, AQP3, TACSTD2, PTPN2, ATP6V1C2
Column: oncotarget-08-30328-s002.xlsx-SI02_Gene_symbols-1408_ChIP-Seq_H3K9ME_ChIP-Seq_KDM3A_transcriptomic_up_regulation_differential_expression

Paper: PMC5444746 (part 1 of 2)
